Paper: PMC12391826
Gene lists read by software from the paper's tables and supplementary files (Rummagene). Names were converted to human gene symbols, whatever the organism studied; row order is not kept.

Column: main.nxml-Table_5-Target_gene
Genes (11): PIK3C2G, ST3GAL1, SLC5A12, AQP10, FAXDC2, LBH, CD5L, FCGR1A, RNASE1, APOC3, SDR16C5

Column: mmc1.docx-0-Abbreviation
Genes (22): SLC5A12, HMOX1, TTC39B, PIK3C2G, LBHD1, FAXDC2, ST3GAL1, CYP4F2, ARL14, CD5L, APOC3, STYK1, ITIH4, RNASE1, LBH, P2RX7, TSPO, SDR16C5, AQP10, ENPP7, FCGR1A, AQP7
